Paper: PMC9577960
Source: Rummagene, which extracts columns of genes from supplementary tables. Genes are given as human symbols even where the study used another organism, and not in the table's order.

Column: ACEL-21-e13687-s007.xlsx-Fig4N-T_162_mutants-Unnamed_27
Caption: significance was defined as p < 0.05. Source data can be found in Appendix **S2**  Appendix S2: Source Data for Figures  Click here for additional data file
Genes (10): C6 ACKR2 TWF1 C4A MAB21L3 C5 DIO3 C2 C3 DIO2
